Source: Rummagene, which extracts columns of genes from supplementary tables. Genes are given as human symbols even where the study used another organism, and not in the table's order.

Genes (5): S1PR4 S1PR2 S1PR1 S1PR3 S1PR5
Column: cancers-14-00535.nxml--S1PR
Caption: functions [67,68]. S1PRs1-5 are differentially expressed on different innate immune cell subtypes, summarised in **Table 2**  The S1P receptors expression on immune cell subtypes and proposed S1P-S1PR functionsS1PR1S1PR2S1PR3S1PR4S1PR5

Paper: PMC8833440
